Paper: PMC6195962
Source: Rummagene, which extracts columns of genes from supplementary tables. Genes are given as human symbols even where the study used another organism, and not in the table's order.

Column: 12863_2018_679_MOESM2_ESM.docx-0-Gene
Caption: EMMAX while adjusting for gestational age, sex, population stratification, and relatedness between siblings (Fig. **2**)  Table S2. Top 50 Genome-wide Common SNP Association Results (DOCX 17 kb)
Genes (34): PPFIA1, EFTUD2, LMF1, ATP10B, WFS1, CCDC69, PRKRA, CDC42BPB, CLCA1, GRIK4, AKR7A3, ATP9A, UCP3, MYO7A, AKAP13, AOC3, CNGA1, DMXL1, ASB3, TAS2R4, ADCY2, MYO19, ARHGAP31, ZDHHC7, OR51A7, EIF2B5, ATF7IP, TAS2R3, TAS2R5, PSME4, PRSS37, CNOT1, TRIM46, C11orf68

Column: 12863_2018_679_MOESM2_ESM.docx-1-BCAR1
Caption: EMMAX while adjusting for gestational age, sex, population stratification, and relatedness between siblings (Fig. **2**)  Table S2. Top 50 Genome-wide Common SNP Association Results (DOCX 17 kb)
Genes (6): VNN2, NCMAP, BPIFB1, FBN3, PSMF1, PDGFD

Column: 12863_2018_679_MOESM6_ESM.docx-0-Unnamed_0
Caption: < 0.05 and 139 genes with P < 0.01 (Fig. 2b and Additional file **6**)  Table S6. Top 50 Genes from locus-based (FFB-SKAT) Association Analysis (DOCX 16 kb)
Genes (39): NAT8, VGLL3, HECW1, PBDC1, GARIN2, ZNF813, THSD7B, NDRG3, AQP10, LDLRAP1, MMADHC, KCNH2, MMD2, DHRS13, ABLIM1, HOXB2, NDUFA3, MTERF2, CYB5R3, ETV6, CHRDL2, SLC38A6, CTSK, SIPA1L2, IVD, ZNRF2, GEMIN2, RAB40B, RPUSD2, PRIM1, SLC22A17, TRMT112, KMT2A, CDX2, PHF20L1, ECPAS, MPP7, NDUFB2, AKR1C1

Column: 12863_2018_679_MOESM6_ESM.docx-1-NFIC
Caption: < 0.05 and 139 genes with P < 0.01 (Fig. 2b and Additional file **6**)  Table S6. Top 50 Genes from locus-based (FFB-SKAT) Association Analysis (DOCX 16 kb)
Genes (7): DUSP22, OR51I1, PRSS48, ADI1, NOM1, ZNF334, OR2G3

Column: 12863_2018_679_MOESM8_ESM.docx-0-ARCN1_EGF_EGFR_HLA-A_HLA-C_INSR_ITGA3_ITGA7_ITGAE_ITGAL_ITGB5_ITGB8_PRKCA
Caption: their expression trajectory in early human lung development [36] are presented in Additional file **8**  Table S8. Gene expression in human lung tissue. (DOCX 51 kb)
Genes (22): DIRAS3, ROCK1, SMAD2, MAP3K9, CREBBP, ACVR2A, ATF2, IGF1R, MAP3K3, MEF2A, PRKCB, EGFR, EIF2B1, FNBP1, MAP3K13, EIF2B4, MEF2C, IL37, PLCE1, IL36B, HRAS, PRKD1

Column: 12863_2018_679_MOESM8_ESM.docx-1-ADCY9_CREBBP_GNAO1_GNAS_GUCY2D_ITPR1_ITPR3_MEF2A_MEF2C_NR4A1_PRKAG2_PRKCA_PRKCQ_PRKD1_PTCH2
Caption: their expression trajectory in early human lung development [36] are presented in Additional file **8**  Table S8. Gene expression in human lung tissue. (DOCX 51 kb)
Genes (24): GNRHR, PRKD1, PIK3R2, PIK3C2B, EGFR, ADRB2, ITPR3, MAP3K3, PAK1, ADCY9, PIK3C2A, EGF, ERBB4, CREBBP, ADCY2, DNM3, MAP3K9, JAK1, PRKCA, SHC1, MAP3K13, ADORA2A, ITPR1, NRG1

Column: 12863_2018_679_MOESM8_ESM.docx-3-COL6A3_EGF_EGFR_FN1_ICAM1_LAMA1_LBP_LEPR_MMP9_MYH11_MYH3_MYH6_MYH7_MYH7B_NGFR_PDGFD
Caption: their expression trajectory in early human lung development [36] are presented in Additional file **8**  Table S8. Gene expression in human lung tissue. (DOCX 51 kb)
Genes (19): EP300, TMEFF2, ITGA4, ADCY9, AKAP11, ADD3, NRG3, MMP16, EGFR, MMP2, HRAS, ADCY2, MAP3K4, PIK3R1, CTNNA3, WIPF1, MMP13, PRKCB, ERBB2

Column: 12863_2018_679_MOESM8_ESM.docx-4-AKAP13
Caption: their expression trajectory in early human lung development [36] are presented in Additional file **8**  Table S8. Gene expression in human lung tissue. (DOCX 51 kb)
Genes (45): PTPRB, PLCB1, PTPN13, PTPN21, PTPRM, PTK2B, TCF3, PTPRE, PTPRT, ENPP6, MYLK, ITPR3, PTPRF, CNGA1, GNAS, PHKB, CDC25B, PYGM, PTPN22, PTPRG, CNGB1, PTPRU, EYA1, EP300, PLCE1, CNGA4, ITPR1, PTCH2, PTPN5, PTPN9, PRKCQ, CREBBP, NGFR, DUSP4, PDE1C, SMAD4, PTPN2, PRKCA, PTPN3, PTPRZ1, RYR2, PTPRD, PRKD1, PRKAG2, PPP1R3A

Column: 12863_2018_679_MOESM8_ESM.docx-5-TGFBR2_TTN
Caption: their expression trajectory in early human lung development [36] are presented in Additional file **8**  Table S8. Gene expression in human lung tissue. (DOCX 51 kb)
Genes (37): PSAT1, EGFR, PLA2R1, PTK2B, PIK3C2A, CATSPER1, ART1, CNGB1, SMPD3, MAPK10, PLA2G7, PARP1, GNAS, PLCB1, TIPARP, PIK3R1, ITPR3, DUSP26, PIK3C2B, PLA2G3, CACNA1H, PRKCA, ATP1A4, HRAS, PLA2G1B, PRKCQ, PRKAG2, RPS6KA2, ITPR1, PARP4, PARP11, PDE1C, CNGA1, PHGDH, STAT1, PIK3R2, PARP9
